Paper: PMC11943459
Source: Rummagene, which extracts columns of genes from supplementary tables. Genes are given as human symbols even where the study used another organism, and not in the table's order.

Column: ijms-26-02768.nxml-Table_2-Protein_Name
Genes (6): APOO IMMT APOOL MICOS10 CHCHD3 CHCHD6
